Paper: PMC11649567 (part 4 of 5)
Source: Rummagene, which extracts columns of genes from supplementary tables. Genes are given as human symbols even where the study used another organism, and not in the table's order.

Column: 41380_2024_2719_MOESM6_ESM.xls-5_Upstream_human-2000-2024_QIAGEN_All_rights_reserved
Genes (2241): A2M, ABCA1, ABCB1, ABCB4, ABCB7, ABCC4, ABCD1, ABHD5, ABL1, ACKR1, ACKR2, ACKR3, ACOX1, ACP3, ACSL4, ACSL5, ACTB, ACTL6A, ACTN4, ACTR2, ACVR1, ACVR1C, ACVR2A, ACVRL1, ADAM10, ADAM12, ADAM17, ADAM32, ADAMTS12, ADAMTSL2, ADAR, ADCY5, ADCYAP1, ADGRE2, ADGRL2, ADH5, ADIPOQ, ADIPOR1, ADM, ADORA2A, ADRA1A, ADRA1B, ADRA1D, ADRB3, AFF1, AGAP2, AGER, AGO2, AGT, AGTR1, AHNAK, AHR, AIMP1, AIRE, AKIP1, AKIRIN2, AKR1B1, AKR1B10, AKT1, AKT2, ALB, ALDH1A2, ALDH2, ALDOA, ALK, ALKBH5, ALOX15, ALOX5, AMBP, AMBRA1, AMH, ANGPT1, ANGPT2, ANGPTL4, ANKRD1, ANKRD17, ANLN, ANTXR1, ANXA1, ANXA2, ANXA7, AOC3, AP2A2, APC, APCS, APEX1, API5, APLN, APOBEC3B, APOC1, APOE, APOH, APP, AR, AREG, ARG1, ARG2, ARHGAP1, ARHGAP21, ARHGAP31, ARHGDIA, ARID1A, ARID2, ARID3A, ARID4B, ARL13B, ARL3, ARL6IP1, ARNT, ARNT2, ARRB1, ARRB2, ARTN, ASCL1, ASNS, ASXL2, ATAD2, ATE1, ATF1, ATF2, ATF3, ATF4, ATF6, ATG16L1, ATG5, ATG7, ATIC, ATM, ATN1, ATOX1, ATP2B2, ATP7A, ATP7B, ATP8A2, ATR, ATRX, ATXN3, AURKA, AURKB, AVP, AXL, AZGP1, B4GALNT1, B4GALT6, BAALC, BACE1, BACH2, BAD, BAG1, BAG3, BAIAP2, BAIAP2L1, BANF1, BANP, BAX, BCAN, BCAS2, BCKDHA, BCL11B, BCL2, BCL2A1, BCL2L1, BCL2L11, BCL3, BCL6, BCLAF1, BCOR, BDKRB2, BDNF, BEST4, BEX2, BGN, BHLHA15, BHLHE40, BID, BIN1, BIRC2, BIRC3, BLK, BLM, BLVRA, BMAL1, BMAL2, BMI1, BMP10, BMP2, BMP4, BMP5, BMP6, BMP7, BMPER, BMPR1A, BMPR1B, BMPR2, BNIP3L, BPIFB1, BRAF, BRCA1, BRCA2, BRD4, BRD7, BSCL2, BSG, BTG1, BTG2, BTK, BTNL2, BTRC, BUB3, C1QA, C1QTNF1, C3, C5, C5AR1, C7, C9, CA9, CACNA1C, CADM1, CALCA, CALCR, CALD1, CALR, CAMK2D, CAMK4, CAMP, CAMSAP1, CANX, CAPN2, CAPN3, CAPN6, CARD8, CARD9, CARM1, CASP3, CASP6, CASP8, CASP8AP2, CASR, CAST, CAT, CAV1, CAVIN1, CBL, CBLC, CBX3, CBX5, CCAR2, CCDC88C, CCK, CCL11, CCL2, CCL3, CCL5, CCN1, CCN2, CCN3, CCN4, CCN5, CCN6, CCNA2, CCND1, CCND2, CCNE1, CCNK, CCR2, CCT5, CD14, CD163, CD2, CD200, CD209, CD24, CD274, CD28, CD300LF, CD36, CD38, CD3E, CD4, CD40, CD40LG, CD44, CD5, CD99, CDC20, CDC25B, CDC7, CDC73, CDCA2, CDCA7L, CDH1, CDH13, CDH2, CDH3, CDH5, CDHR1, CDK1, CDK19, CDK2, CDK4, CDK5, CDK5RAP2, CDK6, CDK9, CDKN1A, CDKN1B, CDKN2A, CDKN2AIP, CEACAM1, CEACAM5, CEBPA, CEBPB, CEBPD, CELA3B, CELF1, CEMIP, CENPL, CEP131, CERK, CFB, CFLAR, CFTR, CGAS, CHADL, CHD1, CHD4, CHD8, CHEK1, CHI3L1, CHKB, CHMP1A, CHMP3, CHRM1, CHRNA3, CHUK, CIC, CIDEC, CIP2A, CIRBP, CISH, CITED2, CKS1B, CKS2, CLCA2, CLDN2, CLDN5, CLDN7, CLEC10A, CLEC11A, CLEC12A, CLEC4G, CLIC4, CLOCK, CLPP, CLSTN1, CLU, CLUH, CMTM3, CNIH4, CNOT12, CNOT6, CNOT7, CNR1, CNTF, COL18A1, COL1A1, COL4A1, COL4A3, COL5A1, COLQ, COMMD7, COMP, COP1, COPA, COPS5, COPS8, CPEB1, CPEB4, CPT1B, CPXM1, CR1L, CRBN, CREB1, CREB5, CREBBP, CREM, CRH, CRHR1, CRP, CRTAP, CRTC1, CRYAB, CSDE1, CSF1, CSF1R, CSF2, CSF3, CSF3R, CSNK1A1, CSNK1D, CSNK2A1, CSNK2B, CST3, CST5, CSTB, CTBP1, CTBP2, CTF1, CTLA4, CTNNB1, CTNND1, CTPS1, CTSB, CTSG, CTSK, CTSS, CUEDC2, CUL1, CUL4A, CUL4B, CUL7, CUX1, CX3CL1, CXCL12, CXCL8, CXCR3, CXCR4, CYB561A3, CYBA, CYBB, CYGB, CYP11A1, CYP19A1, CYP1A1, CYP1B1, CYP2E1, CYP2J2, DAB2IP, DACH1, DAXX, DAZ2, DCAF1, DCAF13, DCLK1, DCN, DDB1, DDB2, DDIT3, DDR1, DDX17, DDX19B, DDX24, DDX25, DDX3X, DDX4, DDX5, DECR1, DEF6, DEK, DESI2, DGAT1, DGKA, DGKD, DGKE, DIABLO, DIO2, DIO3, DKK1, DLGAP3, DLK1, DLL4, DLX1, DMBT1, DMD, DMP1, DMTF1, DNAJB4, DNAJB6, DNASE2, DNMT1, DNMT3A, DNMT3B, DNMT3L, DOCK8, DPEP1, DPH5, DPP9, DPYSL3, DRC2, DRD2, DRD4, DSCAM, DSCAML1, DSTYK, DTNA, DUOX2, DUSP1, DUSP11, DUSP4, DUSP5, DVL1, DVL3, DYNC1H1, DYSF, E2F1, E2F2, E2F3, E2F4, E2F5, E2F6, E2F7, E2F8, E4F1, EBF1, EBI3, ECE1, ECM1, ECSIT, ECT2, EDN1, EDN3, EFNA1, EFNA2, EFNA3, EFNA4, EFNA5, EFNB1, EGF, EGFL7, EGFR, EGLN1, EGR1, EGR2, EGR3, EHD1, EHF, EHMT1, EIF2AK2, EIF2AK3, EIF2AK4, EIF2B5, EIF2S1, EIF3A, EIF3E, EIF3I, EIF4E, EIF4EBP1, EIF4EBP2, EIF4G1, EIF4G2, EIF5A, EIF5A2, EIF6, ELAVL1, ELK1, ELL, ELMO1, ELOVL3, ELOVL5, EMP2, EMP3, ENG, ENO1, EOMES, EP300, EPAS1, EPCAM, EPHA2, EPHA4, EPHB2, EPHB6, EPO, EPOR, EPRS1, ERBB2, ERBB3, ERBB4, ERBIN, ERC1, ERCC1, ERG, ERN1, ERP29, ERVW-1, ESR1, ESR2, ESRRA, ESRRB, ETS1, ETV2, ETV3, ETV4, ETV5, ETV6, ETV7, EWSR1, EXO1, EXOC3L1, EXT1, EXT2, EXTL2, EZH2, EZR, F2, F2R, F2RL1, F3, F7, FAAH, FABP3, FABP4, FADD, FAM168A, FAM177A1, FAR1, FAS, FASLG, FAT1, FBF1, FBN1, FBXO42, FBXO45, FBXW7, FCGR1A, FCGR2A, FDX1, FERMT3, FEV, FFAR3, FGB, FGD3, FGF1, FGF10, FGF13, FGF18, FGF2, FGF3, FGF5, FGF6, FGF7, FGF8, FGF9, FGFR1, FGFR2, FGFR3, FGFR4, FH, FHIT, FHL1, FHL2, FKBP10, FKBP5, FLCN, FLNA, FLOT1, FLT1, FLT3, FLT3LG, FMR1, FN1, FNDC3B, FOLR1, FOS, FOSB, FOSL1, FOXA1, FOXA2, FOXC1, FOXC2, FOXF1, FOXL2, FOXM1, FOXN1, FOXN3, FOXO1, FOXO3, FOXO4, FOXP3, FRMD6, FRS3, FSCN1, FSHB, FSHR, FSTL3, FTH1, FTMT, FTO, FUBP3, FUS, FUT7, FZD4, FZD7, G6PC1, GAB2, GABARAP, GABARAPL1, GABARAPL2, GABPA, GADD45A, GADD45B, GADD45G, GALNT4, GALR1, GAPDH, GAPVD1, GAS1, GAS2L3, GAS6, GAST, GATA1, GATA2, GATA3, GATA4, GATA6, GCG, GDF11, GDF15, GDF2, GDF9, GDNF, GFAP, GFI1, GFI1B, GH1, GHR, GHSR, GIP, GIPC1, GIT1, GJA1, GLB1, GLI1, GLI2, GLI3, GLIS1, GLO1, GLUD1, GMFB, GMNN, GNA14, GNA15, GNAI2, GNAQ, GNAS, GNB1, GNB2, GNL1, GNL2, GNRH1, GON4L, GOPC, GPC3, GPC6, GPD1, GPER1, GPI, GPNMB, GPR151, GPR15LG, GPR174, GPR176, GPR39, GPR68, GPS2, GPX1, GPX4, GPX8, GRHL2, GRIA1, GRIN1, GRIN2A, GRIN3A, GRK3, GRM5, GRN, GRP, GSK3B, GSTO1, GSTP1, GTF2E2, GTF2I, GUCY1B1, H1-6, H2BC17, H4C16, HADH, HAS2, HAVCR1, HBB, HBEGF, HBP1, HCAR1, HCAR2, HDAC1, HDAC2, HDAC3, HDAC4, HDAC5, HDAC6, HDAC7, HECTD2, HELLS, HEMK2, HERC4, HES1, HEXIM1, HEY1, HGF, HIBCH, HIC1, HIF1A, HIPK2, HIVEP1, HJURP, HK2, HLX, HMG20A, HMGA1, HMGA2, HMGB1, HMGB2, HMGN1, HMGXB4, HMOX1, HNF4A, HNF4G, HNRNPA2B1, HNRNPK, HNRNPU, HOXA10, HOXA13, HOXA5, HOXA7, HOXA9, HOXB13, HOXB4, HOXB7, HOXC6, HOXD10, HOXD3, HPGD, HRAS, HRG, HSF1, HSPA5, HSPA9, HSPB1, HSPB3, HSPB6, HSPB8, HSPD1, HTR1E, HTT, HUNK, HUWE1, HYAL1, ICAM1, ID2, ID3, IDH2, IDO1, IER3, IFI16, IFIH1, IFITM3, IFNA2, IFNAR1, IFNAR2, IFNB1, IFNE, IFNG, IFNGR1, IFNK, IFNL1, IFNL4, IFNLR1, IFT80, IGF1, IGF1R, IGF2, IGF2BP1, IGF2BP2, IGF2BP3, IGFBP1, IGFBP2, IGFBP3, IGFBP5, IGFBP7, IGK, IHH, IKBIP, IKBKB, IKBKE, IKBKG, IKZF1, IKZF3, IL10, IL10RA, IL11, IL11RA, IL12A, IL12B, IL13, IL15, IL15RA, IL17A, IL17B, IL17F, IL17RA, IL18, IL1A, IL1B, IL1R1, IL1RAP, IL1RN, IL2, IL21, IL22, IL24, IL25, IL27, IL27RA, IL2RB, IL3, IL32, IL33, IL36A, IL36G, IL36R, IL4, IL5, IL6, IL6R, IL6ST, IL7, IL9, ILF3, ILK, IMMT, IMPA2, INAVA, ING1, ING5, INHA, INHBA, INHBB, INPP4B, INPP5D, INS, INSIG1, INSR, IPMK, IPO9, IRAK4, IRF1, IRF2, IRF3, IRF4, IRF5, IRF6, IRF7, IRF9, IRGM, IRS1, ISG15, ISLR, ISX, ITGA5, ITGA6, ITGAV, ITGB1, ITGB1BP1, ITGB2, ITGB3, ITGB4, ITK, IVNS1ABP, JADE2, JAG1, JAG2, JAK1, JAK2, JAK3, JAM3, JMY, JPT2, JUN, JUNB, JUND, KAT2B, KAT7, KCNIP3, KCNJ10, KCNJ2, KCNK2, KDM1A, KDM3A, KDM3B, KDM4D, KDM5B, KDM8, KDR, KHDRBS2, KIF23, KIF4A, KIFC1, KIT, KITLG, KL, KLF1, KLF11, KLF14, KLF15, KLF16, KLF2, KLF3, KLF4, KLF5, KLF6, KLF7, KLHL2, KLK4, KLK5, KLKB1, KMT2A, KMT2D, KMT5A, KNG1, KPNB1, KRAS, KRIT1, KRT14, KRT17, KRT5, KRT80, L2HGDH, LACTB, LAMA4, LAMB2, LAMC3, LAPTM5, LAS1L, LATS1, LATS2, LBH, LCK, LCN2, LDB1, LDB2, LDHA, LDLR, LEF1, LEP, LEPR, LETMD1, LGALS1, LGALS3, LGALS8, LGALS9, LGR4, LHCGR, LIF, LILRA2, LILRB1, LIN28A, LIN28B, LIPE, LIPG, LMNA, LMNB1, LMO2, LNX2, LOX, LPA, LPAR1, LPAR5, LPL, LRAT, LRP1, LRP1B, LRP5, LRP6, LRPAP1, LRRC4, LRRFIP2, LTA, LTB4R, LTB4R2, LTBP1, LTBR, LTK, LUM, LYL1, LYN, LZTS2, MACROH2A1, MAEL, MAFA, MAFB, MAGEA11, MAGEA4, MAGED1, MAGI1, MALT1, MAML1, MAOA, MAP1S, MAP2K1, MAP2K2, MAP2K3, MAP2K4, MAP2K5, MAP2K6, MAP2K7, MAP3K1, MAP3K12, MAP3K14, MAP3K3, MAP3K4, MAP3K5, MAP3K7, MAP3K8, MAP4K1, MAP4K4, MAP7D3, MAPK1, MAPK10, MAPK11, MAPK12, MAPK13, MAPK14, MAPK15, MAPK3, MAPK4, MAPK7, MAPK8, MAPK8IP3, MAPK9, MAPKAPK2, MAPKAPK3, MAPT, MASTL, MAT2B, MAVS, MAX, MAZ, MBD2, MBD3, MBTD1, MC4R, MCF2, MCRS1, MDC1, MDM2, MDM4, MECOM, MECP2, MED1, MED13, MEF2A, MEF2C, MEF2D, MEIS2, MELK, MEMO1, MEN1, MEOX2, MERTK, MESP1, MEST, MET, METTL1, METTL3, METTL4, MEX3A, MFAP5, MFGE8, MFSD2A, MGA, MGAT1, MGAT3, MGAT5, MGMT, MIB1, MIF, MINDY3, MITF, MKNK1, MKNK2, MLH1, MLLT3, MLX, MLXIPL, MMP1, MMP2, MMP3, MMP9, MOG, MORC2, MRGPRX3, MRTFA, MRTFB, MS4A2, MSC, MSR1, MSRA, MSTN, MSX2, MTA1, MTDH, MTF1, MTO1, MTOR, MUC1, MUC16, MUC4, MUCL1, MVK, MVP, MXD1, MXI1, MYB, MYC, MYCN, MYD88, MYF6, MYO6, MYOC, MYOD1, N4BP1, NAA30, NACC1, NAMPT, NCAM1, NCF1, NCF2, NCK2, NCOA1, NCOA2, NCOA3, NCOA4, NCOR1, NCOR2, NCSTN, NDRG1, NDRG3, NDST1, NDUFA13, NDUFAF3, NEDD4, NEDD8, NEDD9, NEGR1, NEIL2, NEK10, NEK2, NEK8, NELFA, NELFB, NET1, NEU2, NEU3, NEUROD4, NEUROG1, NEUROG3, NF1, NFAT5, NFATC1, NFATC2, NFATC3, NFE2L2, NFIA, NFIC, NFIL3, NFIX, NFKB1, NFKB2, NFKBIA, NFKBIB, NFKBIE, NFYA, NFYB, NGF, NGFR, NGLY1, NHERF2, NIBAN2, NKAP, NKX2-1, NKX2-3, NKX3-1, NLGN1, NLRP12, NLRP2, NLRP3, NLRX1, NME1, NME2, NOD2, NOG, NONO, NOP58, NOS2, NOSIP, NOSTRIN, NOTCH1, NOTCH2, NOTCH3, NOTCH4, NOX4, NPAS3, NPAS4, NPC1, NPM1, NPPA, NPPC, NPR1, NPY, NQO1, NQO2, NR1H2, NR1H3, NR1H4, NR1I3, NR2E1, NR2F2, NR3C1, NR3C2, NR4A1, NR4A2, NR4A3, NR5A2, NRAS, NRG1, NRG2, NRIP1, NRP1, NRP2, NRXN1, NSA2, NSD1, NSD2, NSD3, NTF3, NTRK1, NTRK2, NTRK3, NTSR2, NUCKS1, NUDT16L1, NUDT22, NUMB, NUMBL, NUP155, NUPR1, OAT, ODC1, OGA, OGDH, OGG1, OGT, OLA1, OMA1, ONECUT1, OR51E1, ORAI1, OSCAR, OSM, OSMR, OTUB1, OTUD3, OVOL2, OXSR1, OXT, P2RX4, P2RY2, P2RY4, PA2G4, PADI2, PADI4, PAF1, PAFAH1B1, PAGR1, PAK1, PAK2, PAK3, PAK6, PALMD, PARP1, PARP10, PARP14, PARP9, PAX2, PAX3, PAX5, PAX7, PBRM1, PBX1, PCBP2, PCBP4, PCDH11Y, PCDH7, PCGF2, PCK1, PCLAF, PCM1, PCNA, PCSK1, PCSK9, PCYT1A, PDCD1, PDCD10, PDCD4, PDCD5, PDGFB, PDGFC, PDGFRA, PDHA1, PDLIM2, PDPK1, PDX1, PDZD2, PEAR1, PEBP4, PECAM1, PELP1, PES1, PF4, PFKFB3, PFKP, PGAM2, PGF, PGR, PGRMC1, PHACTR1, PHF6, PHF8, PHIP, PHLDA1, PIAS1, PIAS2, PIAS3, PIAS4, PIK3CA, PIK3CG, PIK3R1, PIM1, PIM2, PIM3, PIMREG, PIN1, PIP5K1A, PIP5K1B, PIWIL2, PIWIL4, PKD1, PKM, PKNOX2, PLA2G4A, PLA2G6, PLA2R1, PLAC8, PLAG1, PLAU, PLAUR, PLCB1, PLCD1, PLCG1, PLCG2, PLD1, PLG, PLK1, PLK2, PLK4, PLN, PLP1, PLPP7, PLSCR1, PMEPA1, PML, PMP22, PMVK, PNN, PNO1, PNPLA2, PNPT1, POLDIP3, POLE2, POLG2, POLR2A, POLR2M, POLR3G, POMC, POR, POU2AF1, POU2F1, POU2F2, POU5F1, PPARA, PPARD, PPARG, PPARGC1A, PPDPF, PPIA, PPID, PPM1D, PPP1R13B, PPP1R15B, PPP1R1B, PPP2CA, PPP2R5C, PPP3CA, PPP3CB, PPP3R1, PRAME, PRDM1, PRDM16, PRDM4, PRDM5, PRDX2, PREX1, PRKAA1, PRKAA2, PRKACA, PRKACB, PRKAG3, PRKAR1A, PRKCA, PRKCB, PRKCD, PRKCE, PRKCH, PRKCI, PRKCQ, PRKCZ, PRKD1, PRKDC, PRKG2, PRKN, PRL, PRLR, PRMT7, PRNP, PROC, PROCR, PRODH, PROK1, PROK2, PROKR1, PRSS8, PSEN1, PSENEN, PSMB11, PSMB9, PSMC3, PSMD10, PTAFR, PTBP1, PTEN, PTGER1, PTGER2, PTGER3, PTGER4, PTGES, PTGIS, PTGS1, PTGS2, PTH, PTHLH, PTK2, PTK2B, PTP4A1, PTP4A3, PTPMT1, PTPN11, PTPN13, PTPN23, PTPN3, PTPN6, PTPRA, PTPRE, PTPRF, PTPRJ, PTPRR, PTPRT, PTTG1, PTX3, PUF60, PURA, PXDN, PYCARD, PYDC1, QKI, RAB1B, RAB27A, RAB27B, RAB31, RAB4A, RABL6, RAC1, RAC2, RAC3, RACK1, RAD21, RAD21L1, RAD50, RAD51, RAD9A, RADIL, RAE1, RAF1, RAG2, RAI14, RALA, RALB, RANBP3L, RANBP9, RAP1GAP, RAPGEF1, RAPGEF4, RARA, RARRES2, RASSF1, RASSF3, RASSF5, RASSF7, RB1, RB1CC1, RBCK1, RBL1, RBL2, RBM10, RBM14, RBM5, RBMS1, RBP3, RBPJ, RBX1, RC3H1, RC3H2, RCAN1, RCE1, RECK, REL, RELA, RELB, RELL1, REST, RET, RETN, RETNLB, REV1, RFC4, RFFL, RGS2, RGS3, RGS4, RGS6, RHBDF2, RHO, RHOA, RHOBTB2, RHOV, RIGI, RIOX1, RIPK1, RIPK2, RNASEH2A, RNASEH2B, RNASEL, RND3, RNF11, RNF111, RNF126, RNF138, RNF187, RNF20, RNF34, RNF41, RNF5, RNF8, ROCK1, ROCK2, ROR2, RORA, RORC, RPAP3, RPL10, RPL13A, RPL23A, RPL37, RPS14, RPS20, RPS6KA5, RPS6KB1, RPS6KB2, RPS7, RPSA, RPTOR, RRAS2, RRM2, RRP1B, RSF1, RSPO1, RTKN, RTN4, RUBCN, RUNX1, RUNX2, RUNX3, RUVBL2, RXRA, RXRB, RXRG, RYBP, RYK, S100A4, S100A7, S100A8, S100A9, S100B, S100P, S1PR1, S1PR2, S1PR3, S1PR4, SAA1, SAFB, SAG, SALL4, SAMD8, SAMHD1, SAMSN1, SAPCD2, SASH1, SATB1, SATB2, SBDS, SCAP, SCD, SCGB1A1, SCN9A, SCUBE1, SCUBE3, SCX, SDC2, SDCBP, SDHB, SELP, SELPLG, SEMA4C, SEMA6A, SEMA6C, SENP1, SENP3, SERPINA6, SERPINB7, SERPINC1, SERPINE1, SERPINF1, SERPINH1, SETBP1, SETD2, SETD7, SF3B4, SFN, SFPQ, SFRP1, SFRP4, SFTPA1, SGK1, SGO1, SGPL1, SH2B1, SH2D5, SH3KBP1, SH3PXD2A, SHANK3, SHC1, SHH, SHOC2, SHOX, SIAH1, SIAH2, SIGLEC7, SIM1, SIPA1, SIRT1, SIRT2, SIRT6, SIVA1, SIX1, SIX2, SKIC2, SKIL, SKP2, SLC13A1, SLC15A4, SLC22A1, SLC22A2, SLC22A5, SLC25A13, SLC25A4, SLC27A2, SLC2A1, SLC2A3, SLC2A4, SLC39A8, SLC40A1, SLC5A8, SLC6A1, SLC6A3, SLC7A11, SLC7A5, SLC8A1, SLC9A1, SLPI, SMAD1, SMAD2, SMAD3, SMAD4, SMAD5, SMAD7, SMARCA1, SMARCA2, SMARCA4, SMARCA5, SMARCB1, SMARCC1, SMARCD3, SMARCE1, SMC1A, SMC1B, SMC3, SMO, SMPD1, SMURF2, SMYD1, SMYD3, SNAI1, SNAI2, SNCA, SNCG, SND1, SNED1, SNF8, SNIP1, SNRPA1, SNRPB, SNTA1, SNW1, SOCS1, SOCS2, SOCS3, SOCS6, SOD1, SOD2, SOD3, SORCS3, SORL1, SOST, SOX1, SOX10, SOX11, SOX2, SOX3, SOX4, SP1, SP100, SP110, SP2, SP3, SPARC, SPDEF, SPHK1, SPI1, SPINT1, SPNS2, SPON2, SPOP, SPP1, SPRING1, SPTBN1, SPTBN2, SPTLC2, SPZ1, SQSTM1, SRA1, SRC, SRD5A1, SRD5A2, SREBF1, SREBF2, SRF, SRGAP1, SRSF3, SS18, SSH2, SSPN, SSRP1, SST, SSTR2, ST6GAL1, ST6GALNAC1, ST8SIA1, STAG2, STAG3, STAR, STAT1, STAT2, STAT3, STAT4, STAT5A, STAT5B, STAT6, STAU1, STEAP3, STIM1, STIM2, STING1, STIP1, STK11, STK17A, STK17B, STK26, STK4, STK40, STOX1, STRAP, STS, STX18, STX2, SULF2, SULT2B1, SUPT16H, SUPT20H, SUZ12, SVIL, SYCP3, SYF2, SYK, SYT10, SYVN1, TAB1, TACC3, TACSTD2, TADA3, TAF1, TAF10, TAF4, TAF4B, TAF5, TAF6, TAF9, TAFA4, TAFAZZIN, TAGLN, TAL1, TAS1R3, TASP1, TBC1D1, TBK1, TBL1X, TBX18, TBX2, TBX21, TBX3, TCF20, TCF3, TCF4, TCF7L1, TCF7L2, TCIM, TCL1A, TCOF1, TDG, TDO2, TDRD3, TEAD1, TEAD2, TEAD3, TEAD4, TERF1, TERT, TET1, TET2, TET3, TEX11, TFAP2A, TFAP2C, TFCP2L1, TFDP1, TFEB, TFF2, TFPI, TFPI2, TFRC, TG, TGFA, TGFB1, TGFB2, TGFB3, TGFBR1, TGFBR2, TGFBR3, TGIF1, TGM2, TGS1, THBS4, THPO, THRA, THRAP3, THRB, TIA1, TIAM1, TICAM1, TIFA, TIGAR, TIMP1, TIMP3, TIMP4, TINCR, TIRAP, TJP1, TJP2, TKT, TLN1, TLR2, TLR3, TLR4, TLR7, TLR9, TLX1, TMBIM1, TMBIM6, TMPRSS6, TMT1A, TNF, TNFAIP2, TNFAIP3, TNFAIP6, TNFRSF10D, TNFRSF17, TNFRSF18, TNFRSF1A, TNFRSF1B, TNFRSF25, TNFRSF8, TNFRSF9, TNFSF10, TNFSF11, TNFSF12, TNFSF13B, TNFSF14, TNIK, TNIP1, TOB1, TOMM20, TOP2B, TOP3A, TOPBP1, TOX, TP53, TP53BP2, TP63, TP73, TPH1, TPM3, TPPP2, TRA2B, TRADD, TRAF1, TRAF2, TRAF3, TRAF3IP2, TRAF4, TRAF6, TRAIP, TRAP1, TRAPPC1, TREM1, TREM2, TRERF1, TREX1, TRIB2, TRIM16, TRIM2, TRIM24, TRIM28, TRIM29, TRIM33, TRIM37, TRIM38, TRIM55, TRIM58, TRIM68, TRIM9, TRPC1, TRPM7, TRPS1, TRPV1, TRPV4, TRRAP, TSC1, TSC2, TSC22D1, TSC22D3, TSHZ3, TSLP, TSPO, TSPYL2, TTC5, TUBB4A, TUBG1, TUG1, TUT1, TWF1, TWIST1, TWIST2, TXN, TXNIP, TXNRD1, TYK2, TYMS, TYRO3, U2AF2, UBA1, UBA3, UBA7, UBAP1, UBE2E2, UBE2I, UBE2O, UBE3A, UBE4B, UBR5, UBTF, UCHL1, UCN, UCN2, UCP1, UGCG, UIMC1, UPF2, URM1, USF2, USP11, USP13, USP18, USP2, USP22, USP28, USP36, USP37, USP38, USP39, USP50, USP8, USP9X, UTRN, UXT, VAMP3, VASP, VCAM1, VCAN, VCP, VDR, VEGFA, VEGFC, VEGFD, VGLL3, VHL, VIM, VIP, VIPAS39, VPS26B, VPS33B, VTN, WAPL, WBP2, WDTC1, WFS1, WNT1, WNT10B, WNT3A, WNT4, WNT5A, WRN, WT1, WTAP, WWOX, WWTR1, XBP1, XIAP, XPO1, YAP1, YARS1, YBX1, YBX3, YEATS4, YY1, ZBED2, ZBTB10, ZBTB16, ZBTB17, ZBTB33, ZBTB46, ZBTB7A, ZBTB7B, ZC3H11A, ZC3H12A, ZC3H14, ZEB1, ZFP36, ZFP42, ZFPM1, ZFX, ZFYVE16, ZIC2, ZIC5, ZMAT3, ZMIZ2, ZMPSTE24, ZMYND10, ZMYND8, ZNF106, ZNF202, ZNF217, ZNF276, ZNF281, ZNF32, ZNF322, ZNF350, ZNF365, ZNF366, ZNF423, ZNF507, ZNF598, ZNF768, ZYX

Column: 41380_2024_2719_MOESM6_ESM.xls-6_Upstream_rodent-2000-2024_QIAGEN_All_rights_reserved
Genes (323): AGRN, ALKBH5, ANGPTL3, ANTXR1, APEX1, APOE, APP, AREG, ARID1A, ATG5, ATN1, ATP5IF1, BANF1, BATF2, BCL2L1, BCL3, BDNF, BMP2, BMP4, BMP6, BMP7, BPIFB1, BRAF, BRAP, BRCA1, BRD4, BTNL2, BZW2, CBLL1, CCND1, CD24, CD28, CDC20, CDH11, CDH13, CDK5, CGA, CHD8, CHEK2, CHKB, CITED2, CLOCK, CNOT12, CNTFR, COLQ, COPS5, CREB1, CREB3L2, CREBBP, CSNK2A2, CST5, CTBP1, CTNNB1, CXCR3, DACT1, DDIT4, DIDO1, DIO2, DLST, DMRT1, DNAJA2, DNMT1, DSCAM, DSCAML1, DTYMK, EBF4, EBI3, EDN1, EFNA2, EFNA3, EFNA4, EFNA5, EGFR, EGLN3, EGR2, EGR3, EIF4E, EIF4G1, ENKUR, ERBB2, ERBB3, ERBB4, ERG, ESR1, ESR2, ESRRA, F2, FANCA, FARSA, FGF18, FGFR2, FLCN, FLI1, FOXA1, FOXM1, FOXP3, FOXP4, FRAT1, FREM1, FREM2, FRK, FUS, FZD7, FZD8, GALNT12, GBX2, GFI1, GFRA1, GJB1, GPER1, GRIN2A, GRN, GSTO1, H1-2, HADH, HIBCH, HIC1, HIF1A, HLA-A, HMG20A, HNF4A, HNRNPA2B1, HNRNPL, HOMER2, HOXA9, HOXD10, HR, HRAS, HSF1, HSF2, HSP90AA1, HTT, HYAL1, IFI30, IFNA2, IFNAR1, IFNL1, IGF1R, IKZF1, IKZF3, IL15, IL17A, IL1RN, IL2, IL4, IL6, IPMK, IRF3, IRF7, ITGA6, ITGB4, ITPR2, JAG1, JMJD1C, KAT5, KCNJ2, KCNN4, KDM1A, KIF1B, KLF3, KLF5, KLHL21, KLHL3, KRAS, LAMA4, LDB1, LEP, LGALS1, LIN28A, LLGL2, LMNA, LMO2, LONP1, LRP3, LRP8, LRRFIP2, MAPK1, MAPK8IP1, MAPK9, MAPT, MAVS, MED24, MIGA1, MIGA2, MMP12, MRTFA, MRTFB, MSTN, MTOR, MYCBP2, MYO6, NCAM1, NCBP2, NCOA3, NDRG3, NFE2L2, NFKBIA, NID1, NKX3-1, NLRX1, NOD1, NR0B2, NR3C1, NR3C2, NR4A2, NRF1, NRP2, NSUN5, NSUN6, NUPR1, OGA, OPRD1, ORAI1, OSM, PANX1, PDE4B, PDK1, PDLIM2, PDPK1, PDX1, PIWIL4, PLA2G10, PLAG1, PLCG2, PNPLA2, PORCN, PPIF, PPP1R18, PPP3R1, PRDM16, PRKAA1, PRKCD, PRKCZ, PRKN, PRMT8, PRNP, PSEN1, PSMB10, PTEN, PTF1A, PTGS2, PTP4A1, PTP4A2, PTTG1, RAB1B, RAD51, RAE1, RAF1, RASSF1, RBPJ, REL, RFX1, RICTOR, RIPK1, RNF187, RNF6, RNF8, ROR1, RPRM, RPSA, RUNX3, SAFB, SAFB2, SATB1, SAV1, SETBP1, SETDB1, SFRP4, SIRT6, SIX1, SLC27A5, SLITRK5, SMAD3, SMARCB1, SNCA, SP3, SPHK2, SPINT2, SPRY2, SPRY4, STAT4, STING1, STRA8, TAF6, TAL1, TBC1D1, TBX3, TFAP2C, TFEB, TGFA, TGFB1, TGFB3, TGFBR2, TGIF2, TNC, TNF, TNFSF10, TOX, TOX2, TP53, TP63, TPR, TRAF3, TRIM2, TRIM71, TRPV5, TSC1, TWF1, UBB, UCHL1, ULK4, USF2, USP36, USP39, VAMP8, VANGL2, VEGFA, WIF1, WT1, XAF1, YWHAQ, ZBED6, ZC3HAV1

Column: 41380_2024_2719_MOESM6_ESM.xls-7_Upstream_monkey-2000-2024_QIAGEN_All_rights_reserved
Genes (936): A1BG, A2M, ABCB4, ABL1, ACACA, ACACB, ACOX1, ACP1, ADAM19, ADAMTSL2, ADCYAP1R1, ADGRG1, ADRA1A, ADRA1B, ADRA1D, AFF4, AGER, AGO4, AGPAT1, AGRN, AGT, AHR, AIF1, AKT1, AKT2, ALDH1A1, ALK, ALKBH5, ALOX5, ANGPT2, ANGPTL3, ANKH, ANLN, ANO1, AP3B1, APC, APEX1, APOE, APP, AQP1, AR, ARID1A, ARID2, ARID3A, ARID5B, ARRB1, ARSA, ATF1, ATF2, ATF3, ATF4, ATF6, ATF6B, ATF7, ATIC, ATMIN, ATN1, ATP5IF1, ATXN2, AURKB, AXIN2, BACE1, BACH1, BAG1, BAG3, BAG6, BAP1, BARX1, BARX2, BAZ2A, BDNF, BECN1, BHLHE40, BLM, BLOC1S5, BMAL1, BMP2, BMP6, BMP7, BPIFB1, BRAF, BRCA1, BRD4, C1QL1, CACNA2D1, CACYBP, CADM1, CADPS2, CAMK2A, CAMKK2, CAND1, CAPN6, CARM1, CASP1, CASQ1, CASR, CAVIN3, CCN2, CCN3, CCND1, CD200R1, CD24, CD28, CD38, CDCA3, CDK2, CDK2AP1, CDK5, CDK5R2, CDK6, CDK9, CDKN1A, CDKN2A, CDKN2B, CDON, CEBPB, CEBPD, CELF1, CEMIP, CGA, CHD4, CHI3L1, CHIT1, CHRNA9, CIB2, CIC, CIP2A, CITED1, CLDN7, CLEC4G, CLOCK, CLPB, CLPP, CLPX, CLUH, CMTM3, CNR1, CNTF, CNTNAP4, COL4A1, COL4A3, COL5A1, COLQ, COMMD1, COP1, COPS5, CPT1B, CPT1C, CPXM1, CR1L, CREB1, CREB3, CREB3L1, CREB3L2, CREB5, CREBBP, CREM, CRH, CRTC1, CRTC3, CRY1, CRY2, CRYAB, CSE1L, CSF1, CSF1R, CSF3, CSNK1D, CSNK1E, CST5, CTDSPL, CTH, CTNNBIP1, CTSB, CTTNBP2, CUL4B, CX3CR1, CXCL12, CYP19A1, CYP1A1, CYP1A2, CYP1B1, CYP46A1, CYSLTR1, DAB2, DAXX, DBN1, DCAF1, DDIT3, DDR2, DDX25, DERL1, DGKD, DKK1, DLGAP3, DLL4, DLX1, DMD, DNAJA3, DNAJB11, DNMT1, DNMT3A, DOCK8, DRD2, DSCAM, DSCAML1, DTNBP1, DTX1, DUSP1, DUSP5, E2F1, E2F2, E2F3, E2F4, ECD, EDEM1, EDNRA, EEF2, EFEMP1, EFNA2, EFNB1, EGF, EGFR, EGLN2, EHD3, EHF, EIF2AK3, EIF2AK4, EIF3A, EIF5A2, ELF4, ELK1, ELL2, ELOVL5, ELOVL6, ELP1, ELP3, ENDOG, EP300, EPAS1, EPHB1, EPHX2, EPRS1, ERBB2, ERBIN, ERCC3, ERG, ERN1, ERN2, ESR1, ESR2, ESRRA, ESRRB, ESRRG, EZR, F7, FABP3, FAM117B, FAS, FASTK, FBN1, FBXL4, FBXO2, FBXO32, FDX1, FER, FERMT2, FEV, FFAR3, FGF1, FGF12, FGF19, FGF2, FGF21, FGF4, FGF8, FGF9, FGFR1, FGFR4, FHL2, FKBP10, FLCN, FLT1, FMR1, FN1, FNDC5, FOLR1, FOS, FOXA1, FOXC2, FOXF2, FOXK2, FOXM1, FOXO1, FOXO3, FOXO4, FREY1, FRS2, FUBP1, FUS, FZD2, FZD6, FZD8, GABPA, GAD1, GADD45A, GALR1, GAST, GATA6, GATAD2B, GCG, GDNF, GHR, GHRH, GIMAP1-GIMAP5, GIP, GIPC1, GJA1, GJB1, GLI1, GLI3, GLIS1, GMFB, GMNN, GNA12, GNA13, GNA14, GNAQ, GNAS, GNB5, GNRH1, GPAT4, GPER1, GPR174, GPR68, GPS1, GPS2, GPX4, GPX5, GRIA4, GRIN2A, GRIN3A, GRIP1, GRPR, GSN, GSR, GSTO1, GTF2I, H1-6, H6PD, HAX1, HDAC3, HDAC4, HDGF, HECTD2, HELLS, HGF, HIF1A, HIF3A, HMG20A, HMGN1, HNF1A, HNF4A, HNF4G, HNRNPH1, HOXA13, HOXA9, HOXB13, HOXB8, HOXC6, HOXC9, HOXD3, HOXD4, HP1BP3, HRAS, HSD17B12, HSF1, HSF2, HSPA5, HSPG2, HTT, IER3, IFIH1, IFNA2, IFRD1, IGBP1, IGF1, IGF2, IGF2BP1, IGF2R, IGFBP2, IGFBP4, IGFBP5, IGFBP7, IHH, IKBKB, IKBKE, IL10RA, IL1B, IL24, IL31, IL4, IL5, IL6R, IL7, ILF3, ING2, INHA, INPP5F, INS, INSIG1, INSR, IPPK, IRF2, IRF2BP2, IRS1, IRS2, ITGA11, ITGA6, ITGB1, ITGB3, JAG1, JAK3, JMY, KAT2A, KAT5, KCNJ2, KCNJ5, KCNK9, KDM1A, KDM4B, KDM5A, KDM5B, KDM8, KEAP1, KISS1R, KLF15, KLF3, KLF5, KLHL40, KLK4, KNG1, KPNB1, KRAS, LAMA4, LAMC1, LAPTM5, LARP1, LDB1, LEF1, LEP, LGALS3, LGR6, LHX1, LIPE, LIX1, LMNA, LMNB1, LMO2, LONP1, LPXN, LRPAP1, LRRK2, LTBR, LZTS2, MACROH2A1, MAGEA11, MAGI1, MAML1, MANF, MAP1S, MAP2K1, MAP2K2, MAP2K4, MAP3K1, MAP4K4, MAPK1, MAPK11, MAPK14, MAPK3, MAPK8, MAPK8IP2, MAPT, MASTL, MAVS, MAX, MBOAT7, MBTD1, MECP2, MED1, MED28, MEIS2, MEMO1, MET, METTL1, MFN2, MFSD2A, MGP, MICAL1, MITF, MKKS, MKNK1, MMP1, MMP11, MMP12, MMP3, MNT, MPZ, MRAS, MRPS5, MRTFA, MRTFB, MS4A2, MSN, MSX2, MTM1, MTOR, MTTP, MXD1, MYC, MYCL, MYCN, MYH11, MYH9, MYO6, MYOC, MYOCD, MYOT, NBAS, NCK2, NCOA3, NCOA4, NCOA6, NCOR1, NDRG1, NDST1, NELFA, NELFB, NEUROG1, NFATC3, NFE2L1, NFE2L2, NFYA, NFYB, NGEF, NGF, NGLY1, NKX3-2, NLRX1, NME1, NOCT, NOTCH1, NOTCH2, NOTCH3, NOTCH4, NPAS2, NPM1, NPY, NR1D1, NR1H3, NR2F2, NR3C1, NR3C2, NR4A1, NR4A2, NRAS, NRG1, NRG2, NRTN, NSD2, NTF3, NTRK1, NTRK2, NUCKS1, NUDT21, NUF2, NUP107, NUPR1, NUS1, OAT, OGA, OLFM2, OLIG2, ONECUT1, OPRK1, ORAI1, OXTR, P2RY2, PAK2, PARM1, PAX2, PAX7, PCDH11Y, PCGF1, PCM1, PCNA, PDCD10, PDGFB, PDIA6, PDK1, PDLIM2, PDLIM7, PDX1, PEAR1, PELP1, PEMT, PEX14, PEX5L, PGAM2, PGR, PHACTR1, PHF12, PHIP, PIK3CA, PIK3R1, PIN1, PINK1, PIWIL1, PIWIL2, PIWIL4, PKD1, PKHD1, PKN1, PLA2G2F, PLA2G4B, PLA2G6, PLAG1, PLCD4, PLXND1, PNO1, PNPLA8, PNPT1, POGLUT3, POMC, POPDC1, POU4F1, POU5F1, PPARA, PPARGC1A, PPARGC1B, PPBP, PPDPF, PPP1R15A, PPP1R1B, PPRC1, PRAME, PREX1, PRKAA1, PRKACB, PRKCA, PRKCD, PRKDC, PRKG1, PRKG2, PRMT1, PRNP, PROK2, PROM1, PSEN1, PSMD10, PSME3, PSMG1, PTEN, PTF1A, PTGER2, PTGER3, PTGER4, PTH, PTHLH, PTP4A1, PTP4A2, PTPRD, PTPRJ, PTPRR, PTS, PTTG1, PTX3, PUF60, PUM1, RAB1B, RAD21L1, RAD51, RAE1, RAG2, RANBP3L, RANBP9, RAPGEF1, RASA1, RASSF1, RASSF8, RB1, RBL2, RBM20, RBPJ, RCE1, RELA, REST, RET, RETREG1, RGS1, RGS19, RGS2, RGS4, RHBDF2, RICTOR, RIGI, RING1, RIOX1, RIPK2, RND3, RNF187, RNF5, ROCK1, ROR2, RPS6KB1, RSPO3, RUNX2, RUVBL1, S100A4, S100A6, S1PR2, S1PR3, SAFB, SAFB2, SAG, SAMD8, SASH1, SBDS, SCAP, SCARB1, SCD, SCD5, SCN1B, SCX, SDC3, SDF4, SEC63, SERPINA6, SERPINF1, SESN2, SETD2, SFRP1, SFTPA2, SGPP2, SH3TC2, SHBG, SHC1, SHMT2, SHOX, SIAH1, SIN3A, SIRT6, SIX1, SIX2, SKIC2, SLC13A1, SLC13A5, SLC1A1, SLC29A1, SLC30A3, SLC40A1, SMAD1, SMAD3, SMAD4, SMAD7, SMARCA4, SMC1B, SMURF2, SNCA, SND1, SNRK, SNRPA, SNX31, SOD1, SORL1, SOX1, SOX11, SOX17, SOX3, SOX5, SOX7, SOX9, SP1, SP110, SP2, SP3, SPARC, SPDEF, SPG7, SPOP, SPRING1, SPRR3, SPRY1, SPRY2, SPRY4, SPTLC2, SRC, SREBF1, SRF, SRSF1, SRSF3, SRSF5, SS18, SSTR2, ST6GAL1, STAG3, STAR, STING1, STK11, STK16, STK24, STK25, STOX1, STUB1, SUB1, SUCNR1, SULT1E1, SUPT16H, SYVN1, TAB1, TAFAZZIN, TBP, TBX3, TCF3, TCF4, TCF7L1, TCF7L2, TCOF1, TCP1, TEAD1, TET1, TFAP2A, TFAP4, TFE3, TFEB, TFRC, TGFA, TGFB1, TGFB2, TGS1, TH, THEM6, THRA, TIA1, TIAL1, TLX1, TLX3, TMBIM6, TNF, TNFRSF1B, TNFSF11, TP53, TP63, TP73, TRAF3, TRAP1, TRAPPC1, TREM1, TRH, TRIB1, TRIM56, TRIM63, TRPA1, TRPC4AP, TRRAP, TSC1, TSC2, TSHZ3, TSPYL5, TTN, TWF1, TWIST1, TXNDC12, TXNRD1, UBA1, UBA6, UBE2K, UBE2V1, UBE3A, UBQLN1, UBQLN2, UBR1, UBR2, UCHL1, UHRF2, UMOD, UQCC3, USE1, USF1, USF2, USP19, USP39, USP7, VAMP7, VCP, VEGFA, VEGFD, VHL, VNN1, VRK2, VTN, WFS1, WNK1, WNT1, WNT16, WNT4, WNT5A, WT1, WTAP, WWP2, XBP1, XPA, YAP1, YBX1, ZBED3, ZBTB17, ZBTB18, ZC3H11A, ZC3H12A, ZC3HAV1, ZHX2, ZIC2, ZNF100, ZNF106, ZNF254, ZNF281, ZNF326, ZNF429, ZNF43, ZNF431, ZNF528, ZNF665, ZNF708, ZNF768, ZNF85, ZNF91

Column: 41380_2024_2719_MOESM7_ESM.xlsx-Human-Rodent-Overlap-gene
Genes (70): A4GALT, ADCYAP1, AGBL4, AP2A1, ATXN7L3B, B4GALNT3, BIN1, BLCAP, CAAP1, CACNA2D3, CARD19, CBX4, CHMP1A, CLSTN2, CRTC1, CTSA, CYYR1, DAPK3, ECI2, EIF4ENIF1, EMX2, FKBP5, FSTL3, GALNT18, GALNT9, GRIK1, GXYLT2, HCRTR2, HLX, JARID2, JUN, LGI4, LTB4R, MAN1C1, MICAL2, NPPC, NPTX2, NRSN1, OMG, PCDH1, PIBF1, PKP1, POLA1, PRP4K, RAPGEF2, RASSF4, RPRD1B, SCARA3, SDHA, SGSM1, SH2D3C, SORCS1, SRPK3, SRSF9, SSH2, STARD13, SUGP1, TMEM229A, TMEM80, TMTC4, TNR, TRIP11, TUBA3D, TYRO3, UBA6, WDR59, ZC3HAV1, ZCCHC2, ZHX3, ZNF106
